Paper: PMC12283813
Gene lists read by software from the paper's tables and supplementary files (Rummagene). Names were converted to human gene symbols, whatever the organism studied; row order is not kept.

Column: 10103_2025_Article_4564.nxml-Table_2-Control; 10103_2025_Article_4564.nxml-Table_3-Blue_laser
Genes (7): CD34, NT5E, PECAM1, ITGB1, MCAM, CD14, CD44
